Source: Rummagene, which extracts columns of genes from supplementary tables. Genes are given as human symbols even where the study used another organism, and not in the table's order.

Genes (22): CCL3 TGFBI CCL24 CSF2 MMP1 LYZ TNF VMO1 IFNG RNASE6 GPR162 IL24 F3 IL36G CSF1R FCN1 FPR3 AIF1 IL6 IL1A CCL3L1 CCL20
Column: jiu615.nxml--Symbol
Caption: enrichment of the gene ontology categories shown in Table 1. The genes in Table **2**  Changes in Gene Expression Following Bacillus Calmette-Guerin (BCG) Stimulation Are Higher in Group C, Compared With Group AGroup CFold ChangeMMP1IL6IL1F9TGFBIIFNGFCN1CCL3L1CSF2IL1ACCL20FPR3IL24CSF1RF3LYZAIF1CCL3CCL24VMO1GPR162RNASE6TNF

Genes (11): CD8A NOD2 CD4 IFNG IL2 IL17F FAS F3 CXCL3 IL5 IL10RB
Column: jiu615.nxml--Variable

Paper: PMC4392868
